Paper: PMC5026255
Gene lists read by software from the paper's tables and supplementary files (Rummagene). Names were converted to human gene symbols, whatever the organism studied; row order is not kept.

Column: supp_msw129_Supplementary_Tables.xlsx-Table_S20-Unnamed_2
Caption: Supplementary Data
Genes (407): AAMDC ACADVL ACP1 ACTB ADAD1 ADAM15 ADAMTSL3 ADGRL3 ADK ADM5 AGMO ALKBH7 ALMS1 ALX4 ANKAR AREL1 ARHGAP10 ARHGAP18 ARHGEF19 ARMC7 ARMH3 ASNSD1 ATG7 ATP5PD ATRAID ATXN7L3B BCL2L12 BLCAP BMPR2 BNC2 BPTF BRD10 BRF1 BRIP1 BTBD6 CACHD1 CAD CALCR CAND2 CAPS CATSPERD CCDC28A CCNJ CCNY CDCA7 CDK2 CDKAL1 CDR2L CDS2 CEACAM16 CEACAM19 CENPP CEP170 CISD3 CKS1B CLDN7 CLEC16A CLPP CMPK1 CNFN CNTLN COA1 COMMD1 COPS2 CPLANE2 CPT1C CRADD CRB3 CREG1 CRYZL1 CSF1R CSF2 CSF3 CTDNEP1 CTTNBP2NL CWF19L2 DCST1 DCST2 DENND1C DGKA DIMT1 DIP2C DLG4 DNAJC28 DONSON DPH6 DPP8 DSC1 DSC2 DSC3 DUSP11 DVL2 ECHDC3 EDN3 EFCAB12 EIF2AK3 ELAPOR2 ELP5 ENPP2 EPCAM EPCIP ERBB3 ERO1A EVI2B EXOC6 EXT2 FAM117B FAM43B FAM53B FANCC FBLN5 FBXL18 FBXL7 FBXO4 FBXO42 FCF1 FERMT2 FLAD1 FLRT3 FLVCR1 FNIP2 FSCN1 FSTL1 GABARAP GAD2 GAL3ST4 GALK2 GAN GART GBA3 GCNT1 GGH GINS1 GJD4 GLRA3 GPC2 GPCPD1 GPR137C GPR156 GRID2 GSDMA GSDMB GTF2E1 GTF2F1 GTF3C6 HACD3 HAND2 HAUS6 HGD HID1 HMGXB3 HNRNPR HOMER1 HSD17B2 HVCN1 IARS1 IFNGR2 IFT80 IGSF23 IKZF4 IL2 IL3 INTS14 INTS2 IPO11 IRF3 IRX5 ITGA6 JAG2 JAK2 JMY JPT1 KAZN KCNJ15 KCTD2 KHSRP KIAA0825 KIF1B KIF2A KIZ KLF6 LAMA2 LAMTOR4 LENEP LHPP LIPC LIPE LONP1 LRP8 LRRC58 LRRC7 LRRK2 LTBP1 MADD MAP6 MAPK4 ME1 MED13L MED24 MEGF8 MLANA MLLT6 MPHOSPH6 MREG MRPL58 MSH2 MSRA MUL1 MVB12B MYBPC3 MYO3B NAGA NAT8 NCAM2 NCKAP1L NCOA3 NDUFA6 NDUFB4 NEK6 NF1 NFIA NMB NNAT NNT NOL11 NOL4 NOL8 NOSIP NOX4 NRIP1 NT5C NTNG2 NUDT14 OAZ2 OGN OMD OMG OR7G1 ORMDL3 OTOP2 OTOP3 P4HA2 PAK1 PATJ PAXBP1 PBXIP1 PCGF2 PCLAF PCNA PDE1B PDGFD PDK1 PDS5A PECR PHF23 PIP4K2B PITPNC1 PLCL1 PLEKHB1 PLIN2 PMEL PPBP PPP1R1A PPTC7 PRKAR2B PRKG1 PRMT2IP PROS1 PROSER2 PRR12 PRR22 PRRG2 PSMB3 PSMB7 PSMC3 PSMD3 PSPN PTHLH PTPN9 PVR PVRIG PYM1 RAB11FIP2 RAB5B RABL3 RANBP3 RAP1GAP2 RAPSN RBM12 RBM39 RBMS1 RCAN1 RCL1 RCSD1 REEP3 RFX2 RFX4 RHCG RIC8B RNF216 ROMO1 RPIA RPL32 RRAS RSF1 RSRC1 RYK SAP30 SCAF1 SCRG1 SEC11A SEPTIN3 SERPINH1 SETX SH3YL1 SHC1 SHQ1 SIL1 SKAP2 SLC10A5 SLC12A2 SLC16A5 SLC25A21 SLC25A23 SLC25A41 SLC26A2 SLC2A4 SLC39A13 SLC40A1 SLC5A6 SMC4 SMDT1 SNUPN SOCS2 SON SORBS1 SOX6 SPAG4 SPATA45 SPDL1 SPI1 SPMIP2 SPSB4 SRBD1 ST7L STAG3 STIL STK17A SULF2 SUOX SYNJ1 TATDN3 TBX15 TC2N TCEA3 TCF23 TCTN1 TEX22 TFAM THNSL2 TM4SF4 TMEM131 TMEM169 TMEM17 TMEM40 TMEM50B TMTC2 TOGARAM2 TPRKB TRAPPC14 TREM1 TREM2 TREML1 TREML2 TRIM37 TRIML1 TRIML2 TRIP4 TRMT61B TSKS TTF1 TTPA TUBB4A TWIST1 TXNDC16 TXNRD1 UQCRH VWA5B1 VWC2L WARS2 WBP2NL WDR43 WDR73 WNT2B XRCC5 XRN2 YBX2 YLPM1 YTHDF3 ZBTB7B ZMYND11 ZNF239 ZNF32 ZNF436 ZNF484 ZNF609 ZSCAN2

Column: supp_msw129_Supplementary_Tables.xlsx-Table_S21-Unnamed_2
Caption: Supplementary Data
Genes (247): AADACL2 ABCB5 ACAD8 ACTMAP ACTR10 ADK AEBP2 AKR1A1 ALAS1 ALDH1L1 ANXA6 AP5S1 ARHGAP32 ARID4A ARID5B ASB17 ATG3 ATOSA ATP6V1F ATP8A1 B3GAT1 BMPR2 BRD10 BRF1 BTBD6 BTRC C12orf56 C5orf46 C6orf89 CACHD1 CACNA2D1 CALM2 CATSPERB CBR4 CCDC136 CCDC17 CCDC8 CCDC80 CDC25B CDH18 CDK14 CENPB CENPW CEP170 CEP57L1 CHD3 CLASP2 CLCN3 CMKLR1 CNTROB COA7 COG2 COMP COP1 COQ8B CPA3 CPB1 CPLANE1 CPLX1 CPNE5 CPVL CRAMP1 CSF2 CTR9 DACT3 DDX21 DDX50 DIAPH3 DIS3L2 DLG1 DLG2 DNMT1 DPH5 ECE1 EFCAB13 EGLN2 EHBP1 EIF3G EMB EMX2 EVI2B FARSB FBXW2 FBXW4 FDX1 FGF5 FLNC GEN1 GFM1 GLB1L2 GLB1L3 GLDN GMNC GNG8 GPC5 GPX3 GPX7 GUCY2D HAND2 HOXB13 HOXB5 HOXB6 HOXB7 HOXB8 HOXB9 IFT140 IGF2BP3 IL3 INKA2 IRF5 ITPKC JAG2 JARID2 JMJD7 KATNAL1 KCNAB3 KCNJ5 KCP KDR KICS2 KIFBP KLHL27 KRABD2 LCOR LURAP1L LXN MAGI1 MAGI2 MALSU1 MAN1A1 MAPKBP1 MAVS MBNL1 MFSD6 MGA MGLL MLANA MLF1 MMP17 MREG MSH4 MYH10 NBEA NCAM2 NCAPD3 NDEL1 NEMP2 NF1 NIPBL NUDT14 NUMBL NUP58 ODF4 OMG OPN1SW OR1M1 OR7G1 PALLD PANK2 PAPOLG PECR PHC2 PHF19 PI16 PLXNA1 PNMA8B POC1A POLL PPIL1 PPM1M PRDM8 PRIM2 PRKD2 PSMA3 PSMD5 PTGS2 PTX4 PUM1 PUS1 RAB11FIP2 RAP1A RASEF RGS3 RNF222 RNF24 RNGTT RTKN2 RTP1 RTTN S1PR2 SESN1 SFSWAP SGPP2 SHISA3 SHISAL2A SHQ1 SLC16A9 SLC25A48 SLC35A5 SLC41A3 SLC4A10 SLC4A4 SMC6 SNAP25 SNAPC3 SNRPA ST6GAL2 STING1 SUCLG2 SUPT3H SYCP1 SYT14 TBXT TELO2 TFEC THYN1 TMEM169 TMEM204 TMEM69 TNIP1 TNPO3 TRAPPC1 TREM1 TREM2 TREML1 TREML2 TSHB TSPAN2 TTC28 TTLL6 TWF2 TXNRD1 TXNRD3 TYRP1 ULK1 UNC13C UPF1 UQCC4 VPS26B VPS8 VWA5B1 VWC2L WDR82 WSCD2 ZNF300 ZNF804A ZXDC

Column: supp_msw129_Supplementary_Tables.xlsx-Table_S22-Unnamed_2
Caption: Supplementary Data
Genes (275): AAMDC ABCC9 ACAP2 ADAM23 ADAMTS20 ADAMTS6 ADGRL3 ADK ADPGK AFG2A AGMO AKAP5 AKIRIN2 ALDH1A2 ALMS1 ANGEL2 ANKIB1 ANKRD45 ANO3 ARB2A ARIH1 ARMH3 ASTE1 ASTL ATAD2 ATG4C ATP2A2 ATP2C1 ATP5F1B ATP8B4 B4GALNT2 BAZ2A BBS4 BLCAP BMP3 BMP4 BOP1 BPTF BRPF1 BTRC C3orf49 C5orf34 CAMK1 CCDC138 CCDC91 CCIN CCL28 CDK17 CENPK CENPL CENPP CENPV CEP95 CFAP65 CHD1L CIAO1 CLTA CMAS CNTN1 COA1 COPG2 CPNE9 CRADD CRHR1 CSMD3 DAPP1 DARS1 DARS2 DBNL DDX5 DGAT1 DGKB DKK2 DLG2 DNAI7 DNAJB14 DNAJB5 DNAJC24 DSC2 DSC3 DUSP11 DUSP2 DYNC2H1 ECM1 ECT2L EIF2AK3 ENDOV ENPP2 ETFRF1 EXOC6 EYA4 FANCC FBN2 FGF10 FGF12 FHL5 FLVCR1 FMNL2 FOXE1 FUT8 FYB1 G2E3 GCNT1 GLRX2 GMDS GNE GNGT2 GOLM1 GPCPD1 GPR171 GTF2I H2AZ1 HEMGN HEY2 HINT3 HSPA2 HSPA4L IAPP IARS1 IFIT1 IFIT5 IFT81 IHH IL1R1 IMMP1L ITGB8 ITPRIPL1 KCNC2 KCNIP2 KIT KIZ KLHL1 KLHL20 KPNB1 KRAS LAMTOR3 LHFPL4 LPCAT2 LPL LRRC40 LRRC7 LRRC9 MCM6 ME1 MED12L MFSD8 MINAR1 MINDY2 MINPP1 MMP2 MREG MROH1 MRTFB MTHFD1 MTMR14 MYOM3 NAA35 NACA NAT8 NBEA NCOA1 NCOA7 NFIA NME8 NNAT NOL11 NOL4 NOL8 NPEPPS NPTX1 NR2F1 NT5E OGA OGG1 OGN OMD ORC3 OTP P2RX7 P2RY14 PAIP1 PATJ PDGFC PEX5L PHF24 PIAS1 PIGK PIGL PITPNC1 PLD5 PLK4 PLXNA2 PNLIP PNLIPRP2 PNPLA8 POGK PPP1R12A PRKG2 PRMT2IP PSMA6 PTGES3 PTPN9 PTX3 RANBP2 RCL1 REPS1 RGS7 RICTOR RNF182 RNF213 RO60 ROBO2 RPRD2 RSF1 SACK1A SAP30 SCRG1 SCRT1 SLC10A5 SLC16A12 SLC2A13 SLC4A10 SLCO1A2 SMURF2 SNRNP200 SNUPN SOX6 SPATA31G1 SPMIP9 SRSF11 STARD7 STAU2 STIM1 STK17A STMN2 TADA1 TADA3 TAF2 TARS2 TBC1D31 TBCA TBKBP1 THOC7 TIGD2 TMEM127 TMEM17 TMEM267 TMTC2 TPD52L1 TPRKB TPT1 TREM1 TREM2 TREML1 TREML2 TRMO TRMT11 TSGA13 TSPAN8 UBAP2 UBE2R2 UCHL5 UNC13C VASH2 VEPH1 VGLL3 XRCC4 ZBTB1 ZBTB25 ZC3H6 ZCCHC24 ZFAND3 ZHX1 ZNF385B ZNF800

Column: supp_msw129_Supplementary_Tables.xlsx-Table_S23-Unnamed_2
Caption: Supplementary Data
Genes (376): ABCC3 ABHD16B ACSS1 ACTN3 ADGRD1 AKAIN1 AKR1A1 ALX4 ANAPC5 ANKRD40 ANXA10 ANXA5 AP4E1 APCDD1 APMAP ARAP1 ARFGEF3 ARID3B ARL2BP ARL9 ARMC12 ARSA ASTN2 ASXL1 ATAD1 ATAD2 ATL3 ATP1B2 ATP5MC1 ATP6V1G1 ATP8B4 BAIAP2 BCAP29 BEND7 BMP2 BRIP1 BSCL2 C1QTNF6 C20orf144 C4BPA C4BPB CALCOCO2 CASP7 CBY3 CCDC17 CCDC34 CCDC87 CCL22 CCNY CCS CD68 CEMIP CEP131 CEP20 CER1 CHAF1A CHD4 CHD5 CHKB CHMP4B CHST11 CLIC4 CLK3 CLPB CLPS CLPSL2 COP1 COPS5 CPT1B CPVL CRB2 CREB3L4 CREM CRYBA1 CRYBB2 CRYBB3 CSPP1 CSRP1 CST7 CTIF CTSF CUL2 CUX1 CYP4V2 DCHS1 DCLRE1A DDC DDX39A DENND4B DHRS3 DICER1 DIS3L2 DNAH8 DNAJB1 DNAJC5 DNHD1 DOCK1 DOK7 DPP3 EAPP EDC3 EEF1A2 EFCAB13 EGFR EIF2B3 EIF4A1 EMX2 EVA1B EVI2B EXD3 FAM149A FGF9 FIRRM FKBP5 FNDC11 FREM1 FSD1 FXR2 GAPDH GATAD2A GIPC1 GMEB2 GNG3 GPR183 GRB10 GTF2A1 GTF2E1 HAND2 HECTD3 HECW2 HERC6 HGFAC HMGA2 HNRNPH1 HSF5 IDH3B IFFO1 IGF2 IL2RB IL36R ILK INPPL1 INTS2 ITPRID1 JMJD7 JTB KATNAL1 KCNAB1 KCNAB2 KCNB1 KCNQ1 KDM2B KDM3A KDM4A KDM4B KIAA1328 KIAA1671 KIF1B KIF5B KIF5C KIF9 KIFAP3 KITLG KLHL18 KLHL27 KLKB1 LANCL2 LGALS12 LGR4 LGR6 LHFPL5 LIN28B LKAAEAR1 LMO1 LPAR5 LRPAP1 LTK LUC7L3 LYPLAL1 MAGI2 MAN2A1 MAP2K3 MAPK4 MAPK8IP2 MAPKBP1 MFSD6 MGA MICU2 MIIP MNMIP1 MPDU1 MPND MPRIP MRO MRPL46 MRPL57 MRPS11 MTMR4 MTSS1 MUC16 MUL1 MYBL1 MYH11 MYLK4 MYO18A MYO3B MYT1 NAPG NATD1 NCAM2 NCAPD2 NDE1 NDOR1 NDUFB9 NECAB3 NEMP2 NF1 NFX1 NHLRC3 NOL4L NOP2 NOP56 NOXA1 NPBWR2 NRARP NUFIP2 NUP210L NXF1 OLFM3 OMG OPRL1 OR11H6 OR11H7 OR1M1 OR7G1 PAPSS2 PBX4 PDE2A PDGFB PEX2 PFKFB2 PGD PHOX2A PIEZO2 PKD2 PKN1 PLAAT2 PLAAT3 PLAAT5 PLEKHS1 PLLP PM20D1 POLR2G POPDC3 PPP3CC PRDM1 PROM1 PROSER1 PRPF6 PTGER1 PTGIS PTK6 R3HCC1L RAB11FIP2 RAB13 RAB7B RABL3 RELCH RGS19 RGS3 RGS7 RIBC2 RNF34 RNF43 RPAP1 RPH3A RPS6KA2 RPS7 RRP8 RSPRY1 RTF1 RTN3 RUNX3 SAMD10 SAT2 SCYL3 SENP3 SERPINB1 SERPINB9 SFRP1 SH3GL1 SHBG SIK2 SIRAL2 SKA3 SKAP2 SLC26A4 SLC26A9 SLC34A3 SLC39A1 SLC41A2 SLX9 SMAD7 SMC1B SMIM43 SNAP25 SNX6 SOX15 SPMAP2L SPP1 SPTLC3 SRMS SRP72 SRPK1 SSNA1 SSTR3 STAP2 STK40 STMN3 STON2 SUPT4H1 TAF10 TAF6L TATDN1 TCEA2 TCERG1L TEPSIN TFPI TH THRAP3 TLR3 TMC2 TMEM11 TMEM179B TMEM223 TMEM268 TMEM69 TMIGD2 TNFRSF13B TNFRSF1B TNFRSF8 TNFSF13 TNFSF15 TP53 TPD52L2 TPP1 TPRN TRAPPC9 TSGA10 TSSK6 TTC9C TYRO3 UBAC2 UBE2Z UBXN1 UBXN10 UBXN6 UCKL1 UNC79 UPK3A UROD VCAN VCPIP1 VOPP1 VPS13B VWA5B1 WRAP53 WRNIP1 ZBTB3 ZDHHC20 ZDHHC21 ZDHHC24 ZMYM4 ZNF512B ZNF638 ZSWIM5
